Paper: PMC6983956
Source: Rummagene, which extracts columns of genes from supplementary tables. Genes are given as human symbols even where the study used another organism, and not in the table's order.

Column: CG-20-275.nxml--Unnamed_0
Caption: **2**  Results for 10-fold cross-validation of iMethylK_pseAACK1K2K3K4K5K6K7K8K9K10Average
Genes (7): KRT1, KRT10, KRT3, KRT4, KRT5, KRT7, KRT9
